Paper: PMC8826476
Source: Rummagene, which extracts columns of genes from supplementary tables. Genes are given as human symbols even where the study used another organism, and not in the table's order.

Column: DataSheet1.XLSX-Table_S4-Table_S4_Potential_co-expression_genes_of_STIL_in_pan-cancer
Caption: Click here for additional data file
Genes (172): ANAPC1, ARHGAP11A, ARHGAP11B, ASPM, ATAD2, ATAD5, AUNIP, AURKA, BARD1, BORA, BRCA1, BRCA2, BRIP1, BUB1, BUB1B, CCNA2, CCNB1, CCNB2, CCNF, CCNK, CDC25C, CDC7, CDCA5, CDCA8, CDK1, CENPA, CENPE, CENPF, CENPI, CENPK, CENPL, CENPO, CEP55, CEP78, CGAS, CHAF1B, CHEK1, CIP2A, CKAP2, CKAP2L, CLSPN, CNOT9, DAZAP1, DBF4, DDIAS, DEPDC1, DIAPH3, DLGAP5, DNA2, DSCC1, DTL, E2F8, ECT2, ERCC6L, ESCO2, ESPL1, EXO1, EZH2, FAM111B, FANCB, FANCI, FBXO5, FIGNL1, FIRRM, FOXM1, GART, GEN1, GINS1, GTSE1, HASPIN, HELLS, HJURP, HMMR, HSPA14, INCENP, IQGAP3, KIF11, KIF14, KIF18A, KIF18B, KIF20A, KIF20B, KIF23, KIF24, KIF2C, KIF4A, KIFC1, KNL1, KPNA2, LIN9, LMNB1, MAD2L1, MASTL, MCM10, MCM2, MCM4, MCM6, MCM8, MCMBP, MELK, MIS18BP1, MKI67, MMS22L, MTBP, MTFR2, NAA15, NCAPD2, NCAPG, NCAPG2, NCAPH, NDC1, NDC80, NEK2, NSD2, NUF2, NUP188, NUSAP1, OIP5, ORC1, PARPBP, PATL1, PLK1, PLK4, POLQ, PRC1, PRPF40A, PTBP1, PTBP3, QTRT2, RACGAP1, RAD51, RAD51AP1, RBL1, RBM15, RCC2, RFC3, RFWD3, RIF1, RRM2, SASS6, SENP1, SERBP1, SGO1, SGO2, SKA1, SKA3, SMC1A, SMC2, SMC4, SPC25, SPDL1, SRPK1, SRSF10, SRSF7, SUV39H2, TBC1D31, TICRR, TIMELESS, TMPO, TOPBP1, TPX2, TTF2, TTK, UBE2T, USP1, WDR43, XPO1, XRCC2, ZMYM1, ZNF207, ZWILCH, ZWINT

Column: DataSheet1.XLSX-Table_S7-Table_S7_STIL_expression_was_negatively_correlated_with_multiple_human_cilia_genes_in_pan-cancer
Caption: Click here for additional data file
Genes (423): ADCY3, ADCY6, AHI1, AK7, AKAP9, ALMS1, ANKRD26, ANKS3, ANKS6, ANO2, ARF4, ARL13B, ARL2, ARL2BP, ARL3, ARL6, ASAP1, ATXN10, AURKA, B9D1, B9D2, BBIP1, BBS1, BBS10, BBS12, BBS2, BBS4, BBS5, BBS7, BBS9, C2CD3, CABCOCO1, CATIP, CBY1, CC2D2A, CCDC112, CCDC13, CCDC14, CCDC18, CCDC22, CCDC28B, CCDC39, CCDC40, CCDC63, CCDC66, CCDC88A, CCNO, CCNQ, CCP110, CDK5RAP2, CDKL5, CENPF, CEP104, CEP120, CEP128, CEP131, CEP135, CEP152, CEP162, CEP164, CEP170, CEP19, CEP192, CEP20, CEP250, CEP290, CEP350, CEP41, CEP43, CEP63, CEP72, CEP76, CEP78, CEP83, CEP89, CEP97, CETN1, CETN2, CETN3, CFAP100, CFAP126, CFAP161, CFAP20, CFAP36, CFAP410, CFAP418, CFAP52, CFAP53, CFAP54, CFAP57, CFAP58, CFAP61, CILK1, CIMAP3, CNGA1, CNGA2, CNGA4, CNGB1, CNTRL, CNTROB, CPAP, CPLANE1, CPLANE2, CRB3, CROCC, CRX, CSNK1D, CSPP1, CSTPP1, CTTN, DCDC2, DCTN1, DDX59, DISC1, DNAAF1, DNAAF11, DNAAF19, DNAAF2, DNAAF3, DNAAF4, DNAAF5, DNAAF6, DNAH1, DNAH10, DNAH11, DNAH2, DNAH5, DNAH6, DNAH9, DNAI1, DNAI2, DNAI4, DNAJB13, DNAL1, DNAL4, DNALI1, DPCD, DRC1, DRC2, DRC3, DRC4, DRC9, DVL1, DYNC2H1, DYNC2I1, DYNC2I2, DYNC2LI1, DYNLT1, DYNLT2B, DZIP1, EFCAB7, EFHC1, EFHC2, EVC, EVC2, EXOC4, FAM161A, FBF1, FIGNL1, FLCN, FOXJ1, FUZ, GALNT11, GDI2, GLI1, GLI2, GLI3, GLIS2, GNAI2, GNAI3, GNAS, GPBAR1, GPR161, GSK3A, HNF1B, HTR6, HTT, HYDIN, HYLS1, IFT122, IFT140, IFT172, IFT20, IFT22, IFT25, IFT27, IFT38, IFT43, IFT46, IFT52, IFT54, IFT56, IFT57, IFT70A, IFT74, IFT80, IFT81, IFT88, INPP5B, INPP5E, INTU, INVS, IQCB1, IQCE, IQUB, JADE1, KATNIP, KIAA0586, KIAA0753, KIAA1217, KIF17, KIF19, KIF24, KIF27, KIF2A, KIF3A, KIF3B, KIF3C, KIF7, KIFAP3, KIZ, LCA5, LRRC49, LUZP1, LZTFL1, MAK, MAL, MAPRE1, MARK4, MCHR1, MCIDAS, MCRS1, MKKS, MKS1, MLF1, MNS1, MOK, MORN3, MST1, MXI1, MYB, NEK1, NEK2, NEK4, NEK8, NEK9, NIN, NINL, NME5, NME7, NME8, NOTO, NPHP1, NPHP3, NPHP4, NUBP1, NUBP2, OCRL, ODAD1, ODAD2, ODAD3, ODAD4, ODF2, OFD1, ORC1, OSR1, PACRG, PAFAH1B1, PARD3, PCARE, PCM1, PCNT, PDE6D, PEBP1, PIBF1, PIK3R4, PKD1, PKD1L1, PKD2, PKD2L1, PKHD1, PLK1, PLK4, POC1A, POC1B, POC5, POMGNT1, PPP2CA, PPP2R1A, PRKACA, PRKACB, PRKAR1A, PRKAR2A, PRKAR2B, PROSER3, PTCH1, PTK7, PTPDC1, RAB11A, RAB11B, RAB11FIP3, RAB17, RAB23, RAB28, RAB29, RAB3IP, RAB8A, RFX2, RFX3, RILPL1, RILPL2, ROPN1, ROPN1L, RP1, RP1L1, RP2, RPGR, RPGRIP1, RPGRIP1L, RSPH1, RSPH14, RSPH3, RSPH4A, RSPH9, RTTN, SASS6, SAV1, SAXO1, SAXO4, SAXO6, SCLT1, SDCCAG8, SEPTIN7, SLC47A2, SLC4A1, SMO, SNAP25, SNX10, SPA17, SPAG1, SPAG16, SPAG17, SPAG6, SPATA7, SPEF1, SPEF2, SPICE1, SSNA1, SSTR3, SSX2IP, STIL, STK3, STK36, STK38L, STK39, STOML3, STX3, SUFU, SYNE2, TAPT1, TBC1D31, TBC1D32, TBC1D7, TBX3, TCTN1, TCTN2, TCTN3, TEKT1, TEKT2, TEKT3, TEKT4, TEKT5, TEX9, TMEM107, TMEM138, TMEM17, TMEM216, TMEM231, TMEM237, TMEM67, TMEM80, TOPORS, TPRA1, TRIM32, TRIP11, TTBK2, TTC17, TTC21A, TTC21B, TTC29, TTC8, TTLL3, TTLL5, TTLL6, TTLL9, TUB, TUBA1A, TUBA1C, TUBA4A, TUBB, TUBB2A, TUBB2B, TUBB3, TUBE1, TUBGCP6, TULP1, TULP3, ULK4, UNC119, USP33, USP9X, VHL, WDPCP, WDR19, WDR35, WDR62, WNK1, WNK4, WRAP73, XPNPEP3, ZIC2, ZMYND10, ZNF423
